Paper: PMC5388652
Gene lists read by software from the paper's tables and supplementary files (Rummagene). Names were converted to human gene symbols, whatever the organism studied; row order is not kept.

Column: 13205_2016_595_MOESM1_ESM.xlsx-Sheet1-ARS
Caption: Supplementary Table 1s: Percentage Amino Acid Sequence Identities for Human Arylsulfatase Proteins. Amino acid sequences for the human ARS enzymes were derived from the following: IDS (iduronate 2-sulfatase: UNIPROT: P22304); ARSA (arylsulfatase A: UNIPROT P15289); ARSB (arylsulfatase B: UNIPROT: P15848); STS (sterylsulfatase: UNIPROT P08842); ARSK (arylsulfatase K: UNIPROT: Q6UWY0); SGSH (heparan N-sulfatase: UNIPROT: P51688); SULF1 (extracellular Sulfatase 1: UNIPROT: Q8IWU6); SUMF1 (sulfatase modifying factor 1: UNIPROT: Q8NBK3). (XLSX 45 kb)
Genes (8): SULF1, IDS, SUMF1, ARSB, ARSA, ARSK, STS, SGSH

Column: 13205_2016_Article_595.nxml--TFBS
Caption: in pink; the direction for transcription is shown as 5′ → 3′; a large CpG**4**  Identification of transcription factor binding sites (TFBS) within the human IDS gene promoterBACH2AP1NFE2BACH1XBP1
Genes (5): XBP1, BACH2, NFE2, BACH1, JUN
